Gene lists read by software from the paper's tables and supplementary files (Rummagene). Names were converted to human gene symbols, whatever the organism studied; row order is not kept.

Genes (1774): A1BG, A1CF, AADAC, ABAT, ABCA5, ABCB1, ABCC3, ABHD12, ABHD14A-ACY1, ABHD17A, ABLIM1, ABLIM3, ACAA2, ACADM, ACADSB, ACADVL, ACAT1, ACER3, ACOX1, ACSL3, ACSM2A, ACSM5, ACTB, ACTG1, ACTN4, ACTR2, ACTR3, ADA2, ADAM28, ADAMTS1, ADAMTS4, ADAMTS9, ADAP2, ADD3, ADGRE2, ADGRF5, ADGRG1, ADGRL4, ADH1A, ADH1B, ADH4, ADH5, ADH6, ADI1, ADISSP, ADM, ADORA3, ADPGK, AFDN, AFF3, AFM, AGL, AGT, AGXT, AHNAK, AHR, AHSG, AIDA, AIF1, AIG1, AK3, AK4, AKAP12, AKAP13, AKR1B1, AKR1C1, AKR1C2, AKR1C4, AKR1D1, AKR7A3, ALAD, ALAS1, ALB, ALCAM, ALDH1A1, ALDH1L1, ALDH2, ALDH3A2, ALDH3B1, ALDH4A1, ALDH5A1, ALDH6A1, ALDH7A1, ALDH8A1, ALDH9A1, ALDOA, ALDOB, ALKAL2, ALOX15B, ALOX5, ALOX5AP, AMBP, AMOTL2, AMPD2, ANG, ANGPTL3, ANGPTL4, ANKRD22, ANKRD44, ANP32A, ANP32B, ANPEP, ANXA1, ANXA2, ANXA4, ANXA5, AOAH, AOX1, AP1B1, AP1S2, AP2S1, APBB1IP, APCS, APLP2, APOA1, APOA2, APOA5, APOB, APOC1, APOC3, APOC4, APOE, APOF, APOH, APOL1, APOL6, APOLD1, APOM, APP, APPL1, AQP1, AQP3, AQP9, AR, ARAP2, AREG, ARF3, ARF6, ARG1, ARHGAP18, ARHGAP27, ARHGAP29, ARHGAP30, ARHGAP35, ARHGDIB, ARHGEF12, ARHGEF2, ARHGEF26, ARL4C, ARL5A, ARL6IP1, ARL6IP5, ARPC1B, ARPC2, ARPC3, ARPC4, ARPC5, ARPIN, ARRB2, ART4, ASAH1, ASGR1, ASGR2, ASL, ASS1, ATF5, ATG3, ATN1, ATP1B1, ATP1B3, ATP2B1, ATP5F1E, ATP5IF1, ATP5MC2, ATP5MG, ATP5PF, ATP6AP1, ATP6AP2, ATP6V0B, ATP6V0D1, ATP6V1A, ATP6V1B2, ATP6V1F, AUTS2, AXL, AZGP1, B2M, B3GNT5, B4GALT5, BAAT, BACE2, BASP1, BATF3, BCAT1, BCHE, BCL11A, BCL11B, BCL6, BCO2, BDH1, BDH2, BEX3, BHLHE41, BHMT, BHMT2, BICC1, BICD2, BID, BIN1, BKGD, BNIP3, BNIP3L, BRI3BP, BRK1, BSDC1, BTF3, BTG1, BTK, BTN3A1, BTNL9, BZW1, C11orf96, C1QA, C1QB, C1QC, C1QTNF1, C1R, C1RL, C1S, C1orf162, C1orf54, C2, C3, C3AR1, C4BPA, C4BPB, C5, C5AR1, C6, C7, C8A, C8B, C9, CA2, CALD1, CALHM6, CALM1, CALM2, CALU, CAMK1D, CAMK2N1, CAP1, CAPG, CAPNS1, CAPZA1, CAPZB, CARHSP1, CAT, CAV1, CAV2, CAVIN1, CAVIN2, CBLB, CBR1, CCDC112, CCDC198, CCDC6, CCDC88A, CCL21, CCL22, CCL3L3, CCL4, CCL4L2, CCL5, CCN1, CCN2, CCNI, CCR1, CCSER2, CD151, CD160, CD163, CD164, CD180, CD1C, CD1D, CD1E, CD2, CD24, CD247, CD300A, CD33, CD36, CD37, CD3D, CD3E, CD3G, CD4, CD44, CD52, CD53, CD55, CD59, CD6, CD69, CD7, CD79A, CD83, CD84, CD86, CD8A, CD8B, CD93, CD96, CDC42, CDC42BPA, CDC42EP1, CDH1, CDH5, CDO1, CEBPB, CEBPD, CELF2, CEMIP2, CEP170, CES1, CES2, CFB, CFH, CFHR1, CFHR3, CFI, CFL1, CFL2, CHDH, CHKA, CHPT1, CHST12, CHST4, CIITA, CITED4, CKLF, CLDN1, CLEC10A, CLEC12A, CLEC14A, CLEC1B, CLEC4A, CLEC4E, CLEC4G, CLEC4M, CLEC5A, CLEC7A, CLEC9A, CLIC1, CLIC2, CLMN, CLN8, CLU, CMBL, CMC1, CMIP, CMPK1, CMTM6, CMTM7, CNDP2, CNKSR3, CNN3, CNOT6L, CNPY3, CNTRL, COBLL1, COL18A1, COL27A1, COL4A1, COL4A2, COL6A2, COMMD9, COTL1, COX4I1, COX8A, COXFA4, CP, CPB2, CPD, CPEB4, CPM, CPN2, CPNE3, CPS1, CPT1A, CPVL, CREB5, CREBL2, CRHBP, CRIM1, CRIP2, CRP, CRTAP, CRYZ, CSF1R, CSF3R, CSGALNACT1, CSGALNACT2, CSK, CSRNP1, CST3, CST7, CSTA, CSTB, CTSB, CTSC, CTSH, CTSL, CTSS, CTSW, CTTNBP2NL, CUX1, CXADR, CXCL1, CXCL16, CXCL3, CXCL6, CXCL8, CXCR4, CXCR6, CYB5A, CYBA, CYBB, CYFIP1, CYFIP2, CYP1A2, CYP27A1, CYP2A13, CYP2B6, CYP2C19, CYP2C8, CYP2C9, CYP2D6, CYP2E1, CYP3A4, CYP3A5, CYP3A7-CYP3A51P, CYP4A11, CYP4F3, CYP8B1, CYRIA, CYRIB, DAAM1, DAB2, DAGLB, DAPP1, DCK, DCLRE1C, DCPS, DCXR, DDAH1, DDX21, DDX3X, DECR1, DEFB1, DEK, DENND2D, DENND4B, DEPP1, DEPTOR, DGKH, DHCR24, DHRS1, DHTKD1, DLC1, DNAJB1, DNAJC15, DNASE1L3, DOCK10, DOCK11, DOCK2, DOCK5, DOCK8, DOCK9, DOK2, DPYS, DPYSL2, DRAM2, DSE, DSP, DSTN, DUSP2, DUSP5, EBPL, ECE1, ECH1, ECHDC2, ECHS1, ECI2, EDN1, EDNRB, EEF1A1, EEF1B2, EEF2, EEIG1, EFHD2, EFNA1, EFNB2, EGFL7, EGFR, EGR1, EGR2, EHBP1, EHHADH, EI24, EIF1, EIF2AK4, EIF3A, EIF3E, EIF3F, EIF3H, EIF3K, EIF3L, ELF3, ELL2, EMC10, EMCN, EMILIN2, EML4, EMP1, EMP2, ENAH, ENG, ENO1, ENTPD1, EOMES, EPAS1, EPB41L2, EPB41L3, EPHX1, EPHX2, EPSTI1, ERBB3, EREG, ERG, ERN1, ERRFI1, ESAM, ETFA, ETFB, ETS1, ETS2, ETV6, EVI2A, EVI2B, EVL, F12, F13A1, F2, F2R, F5, F8, F9, FABP1, FABP5, FAM107A, FAM107B, FAM117B, FAM171A1, FAM177A1, FAU, FBP1, FCER1A, FCER1G, FCGBP, FCGR1A, FCGR2A, FCGR2B, FCGR2C, FCGR3A, FCGRT, FCN1, FCN2, FCN3, FERMT2, FERMT3, FEZ2, FGA, FGB, FGD2, FGD4, FGFR1, FGFR2, FGG, FGL1, FGL2, FGR, FILIP1, FILIP1L, FKBP11, FKBP15, FKBP5, FLNB, FLT1, FLT3, FLT4, FMN1, FMNL1, FMO3, FMO5, FN1, FNBP1, FNDC3B, FNIP2, FOLR2, FOS, FOSB, FOXA2, FOXN2, FOXN3, FOXO1, FOXO3, FPR1, FPR3, FST, FTCD, FTH1, FTL, FXYD5, FXYD6, FYB1, FYN, FZD4, G6PC1, GABARAPL1, GADD45A, GADD45B, GADD45G, GALNT15, GAMT, GAPT, GARRE1, GAS7, GATA3, GATA4, GATM, GBA3, GBP2, GC, GCA, GCLC, GCLM, GCSH, GDF15, GDI2, GGH, GHR, GIMAP4, GIMAP7, GIT2, GJB1, GK, GLIPR1, GLRX, GLUD1, GLUL, GLYAT, GLYATL1, GM2A, GMFG, GNA11, GNA13, GNAI2, GNAQ, GNAS, GNB1, GNB4, GNE, GNG11, GNG12, GNG5, GNLY, GNS, GOLGA4, GOLGA8B, GOT1, GOT2, GPAM, GPAT3, GPNMB, GPR155, GPR171, GPR183, GPR34, GPRIN3, GPT2, GPX1, GPX3, GRB10, GRB2, GRHPR, GRINA, GRK3, GRN, GSN, GSTA1, GSTA2, GSTP1, GTF2I, GYS2, GZMA, GZMB, GZMH, GZMK, H3-3A, H3-3B, H6PD, HAAO, HABP2, HACD4, HAL, HAMP, HAO1, HAO2, HAVCR2, HBA1, HBA2, HBB, HBEGF, HCK, HCLS1, HCST, HDAC7, HDAC9, HDGF, HEBP2, HEG1, HELZ, HERC1, HERPUD1, HES1, HEXB, HGD, HGSNAT, HIBCH, HIF1A, HIGD1A, HIGD2A, HINT1, HLA-A, HLA-B, HLA-C, HLA-DMA, HLA-DMB, HLA-DOA, HLA-DOB, HLA-DPA1, HLA-DPB1, HLA-DQA1, HLA-DQA2, HLA-DQB1, HLA-DRA, HLA-DRB1, HLA-DRB5, HLA-F, HLF, HMGA1, HMGB2, HMGCS2, HMGN1, HMGN2, HMOX1, HNRNPA1, HNRNPUL1, HP, HPCAL1, HPD, HPGD, HPN, HPR, HPS5, HPX, HRG, HSD11B1, HSD17B13, HSD17B2, HSD17B6, HSP90B1, HSPA1A, HSPA6, HSPA8, HSPB1, HSPD1, HSPE1, HVCN1, HYAL2, ICOSLG, ID1, IDH1, IDO1, IER3, IER5, IFI27, IFITM1, IFITM10, IFITM3, IFNG, IFNGR1, IFNGR2, IGF2, IGFBP1, IGFBP2, IGFBP4, IGFBP7, IGSF21, IGSF6, IKZF2, IKZF3, IL10RA, IL10RB, IL13RA1, IL17RA, IL18, IL1B, IL1R2, IL1RAP, IL2RB, IL32, IL33, IL33R, IL4R, IL6ST, IL7R, INHBB, INPP5D, INSIG1, IPCEF1, IQGAP1, IRAK3, IRF5, IRF8, ITGA1, ITGAL, ITGAM, ITGAX, ITGB1, ITGB2, ITIH1, ITIH2, ITIH3, ITK, ITM2A, ITM2B, ITPK1, ITPRIP, ITPRIPL2, ITSN1, ITSN2, JAK2, JAML, JARID2, JCHAIN, JDP2, JUN, JUND, KCNAB2, KCNK6, KCNMB1, KCTD12, KDM6B, KDR, KIAA0513, KIAA0930, KIF16B, KIF21A, KLF15, KLF4, KLF6, KLF9, KLHL6, KLHL8, KLKB1, KLRB1, KLRD1, KLRF1, KLRG1, KLRK1, KMT2A, KNG1, KRT18, KRT7, KRT8, KYNU, LACTB, LAIR1, LAMA5, LAMB2, LAMP2, LAPTM5, LAT2, LBH, LCK, LCP1, LCP2, LDB2, LDLRAD4, LEAP2, LECT2, LEPR, LGALS1, LGALS2, LGALS3, LGALS4, LGALS9, LIFR, LILRA2, LILRB1, LILRB2, LILRB3, LILRB4, LIMA1, LIMCH1, LIMS1, LIPA, LIPC, LITAF, LMAN1, LMO2, LONP2, LPAR6, LPCAT2, LPIN2, LRG1, LRRC25, LRRFIP1, LRRK2, LSP1, LST1, LTB, LY86, LYL1, LYN, LYVE1, LYZ, MACF1, MACROH2A1, MAF, MAFB, MAFF, MAGI1, MAML3, MAN1A2, MAN1C1, MAOA, MAOB, MAP1B, MAP2K1, MAP3K1, MAP3K2, MAP3K8, MARCHF1, MARCKS, MARCKSL1, MASP1, MAST4, MAT1A, MBNL2, MBNL3, MCAM, MCC, MCL1, MCM5, MCOLN2, MED13L, MEF2A, MEF2C, MEIS2, METRNL, MFSD1, MGAT1, MGP, MGST1, MICAL1, MID1, MINDY2, MIS18BP1, MITF, MLLT6, MLXIPL, MMP19, MMRN1, MMRN2, MMUT, MNDA, MOB1A, MOB1B, MPC1, MPC2, MPDZ, MPEG1, MPP1, MPST, MRC1, MRO, MRPL3, MS4A1, MS4A4A, MS4A6A, MS4A7, MSI2, MSMO1, MSN, MSR1, MST1, MT1E, MT1F, MT1G, MT1M, MT1X, MT2A, MTARC2, MTDH, MTHFD1, MTHFD2, MTHFS, MTPN, MTTP, MTUS1, MUC6, MX2, MXRA7, MYBL1, MYCT1, MYD88, MYH10, MYH9, MYL12B, MYLK, MYO10, MYO1B, MYO1C, MYO1F, MYO5A, MYO6, MYO9B, NACA, NADK2, NAGA, NAGK, NAIP, NAMPT, NAP1L1, NAV2, NCF1, NCF2, NCF4, NCKAP1, NCKAP1L, NCOA4, NCOA7, NCOR2, NEDD9, NFE2L1, NFE2L2, NFIA, NFIB, NFIC, NFKBIA, NHERF1, NHERF2, NID1, NIPSNAP1, NIPSNAP2, NKG7, NKTR, NLRC3, NLRP3, NNMT, NOPCHAP1, NOSTRIN, NOTCH2, NOTCH4, NPC2, NPDC1, NPM1, NR0B2, NR2F1, NR2F2, NR4A2, NR4A3, NR5A2, NRBP2, NRP1, NRROS, NSA2, NSUN6, NTN4, NUAK1, NUCB2, NUCKS1, NUDT16, NUDT3, NUP62, NUPR1, OAS1, OAZ1, OCIAD2, OCLN, ODF2L, OGA, OGFRL1, OIT3, ONECUT2, OPTN, ORM1, ORM2, ORMDL3, OSBPL3, OSBPL8, OTUD1, OTULINL, P2RX7, P2RY13, P2RY14, P4HB, PABPC1, PABPC3, PABPC4, PACSIN2, PAH, PAK1, PAK2, PALD1, PALM2AKAP2, PAPOLG, PARP8, PARVB, PARVG, PAWR, PBLD, PBXIP1, PCBD1, PCK1, PCK2, PCYOX1, PDCD4, PDE2A, PDE4A, PDGFB, PDIA5, PDK4, PDLIM1, PDLIM5, PEA15, PEBP1, PECR, PELI1, PER1, PERP, PFDN5, PFN1, PGRMC1, PGRMC2, PHACTR1, PHGDH, PHLDA1, PHLDB2, PHYH, PICALM, PIEZO2, PIK3IP1, PIK3R1, PILRA, PIP4K2A, PIPOX, PITPNC1, PKHD1, PKIB, PKM, PKP2, PLA2G2A, PLAAT4, PLAU, PLAUR, PLBD1, PLCB2, PLD4, PLEK, PLEKHB2, PLEKHO1, PLG, PLIN2, PLIN5, PLOD2, PLPP3, PLS3, PLSCR1, PLSCR4, PLXDC2, PMAIP1, PMEPA1, PON1, PON3, POR, POU2F2, PPARGC1A, PPARGC1B, PPDPF, PPFIBP1, PPIA, PPP1R18, PPP1R1A, PPP1R3B, PPP2R1B, PPT1, PRDM1, PRDX3, PRDX6, PREX1, PRF1, PRG4, PRKCB, PRKCD, PRKCH, PROC, PROS1, PROX1, PROZ, PRPF38B, PRPF40A, PRR13, PRSS23, PRXL2A, PSAP, PSAT1, PSMB10, PSME2, PSTPIP2, PTAFR, PTBP3, PTEN, PTGER4, PTGR1, PTGS1, PTGS2, PTK2B, PTMA, PTMS, PTP4A1, PTPN14, PTPN18, PTPN4, PTPN6, PTPRB, PTPRC, PTPRCAP, PTPRE, PTPRF, PTRHD1, PURA, PVRIG, PXDC1, PXDN, PXMP2, PXN, PYCARD, PYHIN1, QKI, RAB13, RAB20, RAB27A, RAB31, RAB32, RAB3IP, RAB7A, RAC1, RACK1, RAP1A, RAP2B, RAPGEF5, RARRES2, RASAL2, RASGRP1, RASIP1, RASSF2, RASSF4, RBFOX2, RBM25, RBM3, RBM47, RBMS1, RBP1, RBP4, RBPJ, RBPMS, RCL1, RCSD1, REEP6, REL, RELN, RESF1, RETREG1, RFLNB, RGCC, RGL1, RGN, RGS1, RGS10, RGS18, RGS19, RGS2, RHBDF2, RHOA, RHOB, RHOG, RHOQ, RIDA, RILPL2, RIN3, RIPK2, RNASE1, RNASE6, RNASEH2B, RNASEK, RNASET2, RND3, RNF103, RNF125, RNF128, RNF13, RNF130, RNF144B, RNF149, RNF19A, RNH1, ROBO4, ROCK1, RORA, RPGR, RPL10, RPL10A, RPL11, RPL12, RPL13, RPL13A, RPL14, RPL15, RPL17, RPL18, RPL18A, RPL19, RPL21, RPL22, RPL23, RPL23A, RPL24, RPL26, RPL27, RPL27A, RPL28, RPL29, RPL30, RPL31, RPL32, RPL34, RPL35, RPL35A, RPL36, RPL36A, RPL36AL, RPL37, RPL37A, RPL38, RPL39, RPL4, RPL41, RPL5, RPL6, RPL7, RPL7A, RPL8, RPL9, RPLP0, RPLP1, RPLP2, RPS10, RPS11, RPS12, RPS13, RPS14, RPS15, RPS15A, RPS16, RPS17, RPS18, RPS19, RPS2, RPS20, RPS23, RPS24, RPS25, RPS27, RPS27A, RPS27L, RPS28, RPS29, RPS3A, RPS4X, RPS5, RPS6, RPS7, RPS8, RPS9, RPSA, RRBP1, RSL1D1, RTN1, RTN4, RUNX1, RUNX3, S100A10, S100A11, S100A16, S100A4, S100A6, S1PR1, SAA1, SAA2, SAA4, SAMD9L, SAMHD1, SAP30, SARAF, SASH1, SAT1, SBDS, SC5D, SCAF11, SCAMP2, SCCPDH, SCD, SCIMP, SCML4, SCP2, SDC1, SDC2, SDC4, SDCBP, SDS, SEC11A, SEC11C, SEC62, SECTM1, SEL1L3, SELENBP1, SELL, SEMA4A, SEMA6A, SERP1, SERPINA1, SERPINA11, SERPINA3, SERPINA4, SERPINA5, SERPINA6, SERPINB1, SERPINB9, SERPINC1, SERPIND1, SERPINE1, SERPINF1, SERPINF2, SERPING1, SERPINH1, SFRP5, SFT2D2, SGK1, SH2B3, SH2D1A, SH2D2A, SH3BGRL, SH3BGRL2, SH3BGRL3, SH3KBP1, SH3PXD2A, SH3PXD2B, SH3YL1, SHANK3, SHKBP1, SHMT1, SHROOM1, SHTN1, SIRPA, SIRT1, SKAP1, SKAP2, SLA, SLAMF6, SLAMF8, SLC10A1, SLC11A1, SLC12A2, SLC13A5, SLC15A3, SLC16A3, SLC17A4, SLC1A3, SLC22A1, SLC22A7, SLC25A4, SLC25A5, SLC27A2, SLC27A5, SLC2A2, SLC31A2, SLC37A4, SLC38A2, SLC38A3, SLC38A4, SLC39A14, SLC40A1, SLC44A2, SLC4A4, SLC7A2, SLC7A7, SLC8A1, SLC9A7, SLCO2B1, SLFN5, SLPI, SMAD6, SMAP2, SMARCA2, SMIM14, SNRK, SNRPN, SNTB2, SNX10, SNX3, SNX30, SNX5, SNX9, SOAT1, SOCS2, SOCS3, SOD1, SORBS1, SORBS2, SORD, SORT1, SOX9, SP110, SPARC, SPARCL1, SPATA13, SPI1, SPIB, SPINT2, SPOCK2, SPON2, SPOP, SPP2, SPRY1, SPRY4, SPTAN1, SPTBN1, SPTLC2, SRGAP1, SRGAP2, SRGAP2B, SRGAP2C, SRGN, SRPX, SRSF11, SRSF7, SSH2, SSR1, SSR3, ST14, ST6GAL1, STAB1, STAB2, STAT3, STAT4, STC1, STK17A, STK17B, STMN1, STOM, STX11, STX6, STX7, SUCLG2, SULT1A1, SULT2A1, SUSD6, SWAP70, SYAP1, SYBU, SYK, SYNE1, SYNE2, SYNE3, SYNGR2, SYTL3, TACC1, TACSTD2, TAF10, TAGLN2, TAOK3, TASL, TAT, TBXAS1, TC2N, TCEA3, TCF4, TCF7, TCF7L1, TCF7L2, TCIM, TCIRG1, TDO2, TEAD1, TENT5C, TERF2IP, TES, TET2, TF, TFEC, TFPI, TFPI2, TFR2, TGFB1, TGFBI, TGFBR2, TGFBR3, TGM2, THEMIS2, TIE1, TIMP1, TIMP3, TINAGL1, TIPE1, TJP1, TJP2, TKT, TLCD4, TLE1, TLR2, TLR8, TM4SF1, TM4SF4, TM7SF3, TMBIM6, TMCC3, TMEM176A, TMEM176B, TMEM205, TMEM245, TMEM37, TMEM44, TMEM59, TMSB10, TMSB4X, TMT1A, TNFAIP2, TNFAIP3, TNFRSF12A, TNFRSF1B, TNFRSF21, TNFSF13B, TNFSF14, TNRC6C, TNS1, TNS2, TOP1, TOR1AIP2, TOX2, TP53I11, TP53INP1, TPM3, TPP1, TPST2, TPT1, TRAK1, TRAT1, TREM1, TRIM22, TRIM38, TRIM56, TRPS1, TSC22D1, TSC22D3, TSHZ2, TSPAN18, TSPAN3, TSPAN33, TSPAN6, TSPAN7, TSPYL2, TST, TTC39C, TTR, TTYH3, TUBA1A, TUBA4A, TUBB, TXK, TXN, TYK2, TYMP, TYROBP, UACA, UBA52, UBB, UBE2L6, UBE2R2, UCP2, UGP2, UGT2B10, UGT2B15, UGT2B4, UGT2B7, UNC93B1, UPB1, UQCRQ, USP13, USP3, USP4, USP53, UVRAG, VAMP8, VDR, VIM, VKORC1, VOPP1, VPS13A, VPS13C, VPS35, VSIG4, VSIR, VTN, VWF, WAC, WAS, WASF2, WDFY2, WDFY4, WEE1, WWP1, WWTR1, XBP1, XCL1, XCR1, YBX1, YBX3, YES1, YWHAB, YWHAH, ZAP70, ZBTB20, ZBTB38, ZC3H13, ZDHHC7, ZEB1, ZEB2, ZFHX3, ZFP36, ZKSCAN1, ZNF106, ZNF281, ZNF385A, ZNF395, ZNF462, ZNF562, ZNF706, ZNF90, ZYX
Column: EMS83302-supplement-Suppl_Data_Table_1.xls-Cluster_2-GeneSymbol
Caption: (MaVECs), hepatic stellate cells and myofibroblasts, Kupffer cells, and immune cells (Fig. 1b-d and **Supplementary Data Table 1**)

Paper: PMC6687507 (part 1 of 10)
